Paper: PMC10944835
Source: Rummagene, which extracts columns of genes from supplementary tables. Genes are given as human symbols even where the study used another organism, and not in the table's order.

Column: 41467_2024_Article_46639.nxml-Table_1-Gene
Genes (31): NAV1 TMEM44 PALMD IL6 SMAD9 SSC4D ACTR2 FADS1 ARHGEF26 MUC4 LPL PRRX1 MYEOV ASCC2 LMO4 MECOM ALDH1A2 FERD3L PDGFRA TMEM170A RNF144A PIDD1 HCN1 HMGA2 ADAMTS7 MYMK NKX2-5 LPA LDLR PDE3A STARD9

Column: 41467_2024_46639_MOESM2_ESM.pdf-2-Gene; 41467_2024_46639_MOESM4_ESM.xlsx-SD16-Unnamed_1
Genes (10): NRBP1 PALMD AFAP1 RAD9A PRRX1 ATP13A3 BCL10 FES NAV1 TWIST1

Column: 41467_2024_46639_MOESM4_ESM.xlsx-SD2-Unnamed_8; 41467_2024_46639_MOESM4_ESM.xlsx-SD7-Unnamed_1
Genes (32): RNF144A LPA ASCC2 ADAMTS7 NKX2-5 PDGFRA ZEB2 FERD3L NAV1 SMAD9 PALMD HCN1 LPL MYMK TMEM44 IL6 MUC4 ACTR2 MYEOV HMGA2 SSC4D MECOM LMO4 PDE3A ALDH1A2 TMEM170A ARHGEF26 FADS1 PIDD1 LDLR PRRX1 STARD9

Column: 41467_2024_46639_MOESM4_ESM.xlsx-SD4-Unnamed_15
Genes (14): CARD10 SLIT2 SLMAP CTAGE1 NLRP6 MPP7 BET1L ALPL SMC2 CEP85L HMGB1 FTO NCK1 CELSR2

Column: 41467_2024_46639_MOESM4_ESM.xlsx-SD6-Unnamed_13
Genes (40): GATD1 ABO ADAMTS7 C5 MYEOV PDGFRA STARD9 ARHGEF26 NOTCH1 ALDH1A2 SPG11 TPCN2 S1PR2 MYRF NPC1 HNRNPUL1 DTX2 CTSB MAP3K4 IGF2R NCKAP5 ATG4D SLC22A3 UQCR10 FDFT1 EPS8L2 CDAN1 TSBP1 TRAF1 CMKLR1 ASCC2 SLC22A1 CENPF LPL RMC1 LDLR KLHL25 MUC4 LPA USH2A

Column: 41467_2024_46639_MOESM4_ESM.xlsx-SD9-Supplementary_Data_9_Genes_of_interest_selected_based_on_their_proximity_with_lead_GWAS_variants_and_MAGMA_analyses; 41467_2024_46639_MOESM4_ESM.xlsx-SD9-Unnamed_1
Genes (184): SOX7 IGF2R SMAD3 HCN1 MYEOV HMGA2 CHRNB4 AFAP1 STEAP1B CEND1 CDAN1 UPK3B MYMK MECOM TTBK2 TENT4B RPL27 TSPAN4 SMG8 PLG LPA SLMAP SPOP PIDD1 ALPL SLC22A3 DHX36 CFDP1 RTP2 HDX ACTR2 FIP1L1 CENPF CCDC97 BCAR1 SREBF1 FDFT1 EDDM3B ACVR2A LPL PTGES3L SLC66A2 MTMR3 TMEM170A HHEX RMC1 MUC4 PNLDC1 GATD1 FNDC4 ZEB2 PATL2 KYAT3 ARHGEF26 SOX5 C5 SLC25A22 SEC24C AEBP2 KRTCAP3 RND2 IL6 PIH1D1 NAV1 CTSB FADS2 B9D2 NPC1 TPCN2 PINX1 SNX17 LNX1 CRACR2B OTX1 AGER AARSD1 EBF2 AFF2 PHACTR2 RAI1 SFTPA2 TOM1L2 DOCK6 ADAMTS7 SUFU CLUH MUC20 FRMD8 LLPH UBE2I RASA2 TRIM54 PTK2 FEN1 UQCR10 SELENOH KLHL25 POMZP3 DOCK10 RPLP2 CUBN RAP2B RNF144A PLPPR4 ZBTB7B FURIN ATP13A3 ERGIC1 BCL6 CHST3 PRRX1 PKN2 HNRNPUL1 TALDO1 STARD9 DENND6A ZMAT5 TMEM91 IFT172 NRBP1 PPP1CC MPV17 LDLR MYRF NKX2-5 SMAD9 ATP6V0E1 HAUS4 FES TMEM258 CDHR4 GALNTL6 CIMAP1A TGFB1 ALDH1A2 TMEM44 DCST1 CAMK2G GTF3C2 LMO4 JMJD1C GCKR S1PR2 PLXDC1 DCST2 VAT1 PTRH2 SPRED2 RALY POLR1F FERD3L ASCC2 SLC2A6 PPM1G PTGES3L-AARSD1 ZP3 FGF23 BNIP1 RNFT1 SLC22A2 RUNDC1 RORA CCND1 ZBTB20 PKDCC CHST6 IL6R EPS8L2 PALMD PDE3A FADS1 UBR1 DTX2 SLC22A1 SSC4D FTO POFUT4 CCT8L2 SLC30A3 TRAF1 PDGFRA TBX20 DNAJC5G PLCE1

Column: 41467_2024_46639_MOESM4_ESM.xlsx-SD11-Supplementary_Data_11_Genes_of_interest_with_high_expression_in_the_aortic_valve; 41467_2024_46639_MOESM4_ESM.xlsx-SD11-Unnamed_1
Genes (22): FURIN ATP6V0E1 UQCR10 NRBP1 TGFB1 PDGFRA PPM1G TSPAN4 VAT1 SNX17 CTSB RPLP2 PPP1CC BCL6 ACTR2 CCND1 ALPL HNRNPUL1 RPL27 PRRX1 SEC24C TALDO1

Column: 41467_2024_46639_MOESM4_ESM.xlsx-SD12-Supplementary_Data_12_Expression_specificity_scores_for_CAVS_genes_of_interest; 41467_2024_46639_MOESM4_ESM.xlsx-SD12-Unnamed_1
Genes (183): BNIP1 STEAP1B MYEOV FTO RND2 PPP1CC RAI1 KRTCAP3 CHST6 CENPF AGER CDAN1 PKN2 LLPH ATP6V0E1 PATL2 OTX1 LNX1 DENND6A NAV1 ARHGEF26 ALPL LDLR PLPPR4 ASCC2 RNF144A FEN1 FRMD8 CUBN TMEM91 DHX36 ACTR2 SNX17 ZMAT5 ADAMTS7 SLC22A2 MECOM PIDD1 HDX ZP3 FDFT1 CHST3 IFT172 CIMAP1A SMG8 RMC1 EBF2 SUFU CCND1 UBE2I ERGIC1 PALMD SSC4D FADS1 HCN1 BCAR1 TOM1L2 RALY BCL6 POFUT4 PTRH2 RAP2B CTSB KLHL25 SOX7 S1PR2 DOCK10 ZBTB7B FGF23 SEC24C PLCE1 FES CCDC97 PTK2 FIP1L1 TPCN2 DOCK6 CAMK2G PLXDC1 HMGA2 GALNTL6 TALDO1 AARSD1 PIH1D1 ACVR2A PRRX1 ZEB2 PDGFRA MUC4 C5 TMEM44 RPLP2 SPRED2 PKDCC SLC2A6 MUC20 UQCR10 IGF2R ATP13A3 GATD1 CCT8L2 VAT1 CEND1 DNAJC5G HAUS4 SMAD9 PNLDC1 SLC22A1 SLC25A22 LPA UBR1 FADS2 SFTPA2 IL6R HNRNPUL1 ZBTB20 SLC66A2 SMAD3 TRAF1 RASA2 AFF2 PINX1 HHEX LPL DCST2 FERD3L PLG POLR1F TENT4B GCKR PHACTR2 MTMR3 SLMAP IL6 KYAT3 JMJD1C TMEM258 FURIN UPK3B LMO4 RUNDC1 CHRNB4 RNFT1 ALDH1A2 SELENOH SPOP TGFB1 B9D2 CLUH POMZP3 STARD9 NRBP1 AEBP2 CFDP1 MYMK SLC30A3 DTX2 MYRF TMEM170A NPC1 EDDM3B CRACR2B RTP2 DCST1 TSPAN4 RORA EPS8L2 RPL27 SREBF1 TTBK2 GTF3C2 AFAP1 CDHR4 FNDC4 PDE3A SLC22A3 MPV17 PPM1G NKX2-5 PTGES3L TRIM54 TBX20 SOX5

Column: 41467_2024_46639_MOESM4_ESM.xlsx-SD13-Unnamed_1
Genes (36): ZP3 LRRC57 UBR1 FADS2 MUC20 MUC4 ZEB2 STYXL1 SMAD9 ACTR2 HYCC1 PALMD SNAP23 POMZP3 ATP13A3 DTX2 PRRX1 ASCC2 POM121C NKX2-5 TMEM258 TMEM170A SSC4D CFDP1 PLPPR4 SURF6 FRRS1 CCND1 TTBK2 NAV1 BCAR1 TWIST1 STEAP1B THOC5 ARHGEF26 ALDH1A2

Column: 41467_2024_46639_MOESM4_ESM.xlsx-SD13-Unnamed_2
Genes (37): STYXL1 CCND1 ARHGEF26 POM121C POMZP3 ACTR2 MUC20 PRRX1 NKX2-5 ATP13A3 SMIM38 STEAP1B ASCC2 MUC4 LRRC57 UBR1 ZP3 DTX2 HYCC1 CFDP1 BCAR1 NAV1 TTBK2 THOC5 PLPPR4 ALDH1A2 SNAP23 SMAD9 SURF6 ZEB2 FRRS1 TMEM170A TMEM258 PALMD FADS2 TWIST1 SSC4D

Column: 41467_2024_46639_MOESM4_ESM.xlsx-SD14-Unnamed_1; 41467_2024_46639_MOESM4_ESM.xlsx-SD14-Unnamed_2
Genes (63): IREB2 STC2 FEN1 NAV1 SHISA4 ALDH1A2 RHBDD2 SPDYE16 TTBK2 DAGLA FADS1 LMO4 HSPB1 TMEM258 BNIP1 MECOM RAP2B SSC4D SURF6 DTX2 FADS2 STRC LPL BEST1 RNF144A MYRF ACTR2 CHRNA3 UBR1 PSMA4 CDAN1 TALDO1 LRRC15 BCAR1 ABO MYEOV ARHGEF26 STYXL1 MUC20 ZP3 ASCC2 IL6 CFDP1 SMARCA4 SLC44A2 ADAMTS7 STEAP1B CCNDBP1 CHRNA5 TMEM170A SMAD9 POMZP3 EHD4 PIDD1 LRRC57 MYMK MUC4 TMEM44 FADS3 ATP13A3 SLC22A3 UPK3B PRRX1

Column: 41467_2024_46639_MOESM4_ESM.xlsx-SD15-Supplementary_Data_15_Candidate_genes_for_CAVS_identified_using_transcriptomic_analyses_in_human_aortic_valves; 41467_2024_46639_MOESM4_ESM.xlsx-SD15-Unnamed_1
Genes (35): DCST2 MUC4 NPC1 AARSD1 TSGA10IP PPP1R3B RAD9A FADS3 PRRX1 SMAD9 STEAP1B ATP13A3 ADAMTS7 TPCN2 BCL10 SREBF1 TWIST1 PNLDC1 ALDH1A2 FADS2 SMIM38 ARHGEF26 FES NAV1 PLPPR4 NRBP1 FRRS1 BCAR1 ACTR2 AFAP1 PALMD LNX1 KANK2 SLC22A2 TMEM258

Column: 41467_2024_46639_MOESM4_ESM.xlsx-SD17-Supplementary_Data_17_Differentially_expressed_genes_according_to_homozygous_genotype_at_the_TWIST1_locus
Genes (431): GREM1 ZNF10 ATP5MF PLIN2 CLIC1 ATP6V1D ABCA5 AP2S1 EFTUD2 ZNF487 USB1 MRPS10 HK2 GOLGB1 PCK1 DNER NDUFB2 CD63 CCDC30 DLGAP5 PPP1R1A CDKN3 ENO1 REEP4 PSMA7 ACTB IFI30 MRPL15 TMEM132C SRSF5 ANK2 PPP1CA NIBAN2 RAB8A COL6A6 VSTM2A CCNE1 ACP2 CAP1 RPL26L1 SLC43A3 ISOC2 PSMA6 HTRA4 EMILIN2 UPP1 ANXA5 EIF2S2 ABCA10 B2M TRPV2 MFSD12 PACC1 SNRPB ASPHD1 KRT79 KLB AQP7 DIABLO LILRB3 CDCA8 PLIN4 HEPACAM MMP7 KANSL1L PTPRN TM4SF19 PSMA3 CAPG MGLL RAB5IF ZSWIM5 MAL2 TDP2 LYPLA2 BIRC5 PLAU GAR1 CKS2 CXCL8 UBE2R2 ACVR1C GAPDH IL10RB TRPV1 TREM2 CDCP1 LGALS9B PCNA PITX1 PTPN13 USP44 CYC1 THAP5 BRINP3 PDPN NDUFB3 YARS1 SBK3 TALDO1 SH3BGRL3 ACTG1 BCKDK PLIN1 MRPL44 PLGRKT PLIN3 ST14 TNRC6B ATXN3 MYCBP2 CCDC86 RIPK2 EEF1AKMT4 THY1 OTUB1 ARPC2 GLIPR2 TBC1D2 RHOG MRNIP IFT56 CTSA AMZ1 SEZ6L2 COX5A VAC14 ZNF680 TREML1 TOM1 PGAM1 TMEM102 GPD1 PPIF YWHAQ PHC3 RNASEK PLEK2 CALR PSMD2 SMAD9 DOK6 TWF2 NOP10 DNAH17 KIZ COXFA4L3 FCER2 LITAF MRPL37 COMMD7 KIF27 TUBA1C UBE2C IL17RD DDX17 RAN PFKFB4 VMO1 MYBL2 VAMP1 RBX1 SLC16A10 GGCT PMM2 PCMTD1 NRP2 POU2F1 AP2M1 C20orf204 PFN1 NUDT1 TREM1 NCAPH TPI1 LVRN BICRAL BID FAM131B MMP12 HIGD2A AASS GPAM SLC19A3 PSMA4 MTCH2 CCL7 UBE2D2 CNOT11 ARPC1B H2AZ1 MRPL13 KPNA2 ZNF141 COX8A WNT5A SLBP MPC2 PLAUR ACACB MYDGF LRRK2 ELOC GSTO1 EIF2B3 HPS6 MAD2L1 ZNF44 RAD54L CHEK1 CENPW THRSP ITGAX KIF20A LAMC2 PLEKHH2 LIPE CDCA4 NDUFAB1 BLTP1 FAM162B PSMD14 ACOT13 NR4A1 HES2 P4HB ZNF540 SLIT2 PLD3 SKA3 IL1RN TMED9 PLA2G7 MTR THOC6 AP1S1 GPT SLAMF9 FAAP24 SLC16A3 ADIPOQ CREBZF WRN GRIN3B ATAD3A STX18 UQCRFS1 NAA20 CTSD NRBF2 SYNE3 MDM4 MYL12A ATP5MJ FABP5 FHAD1 CDC20 TRABD2B CAPZB PPM1G SRSF9 CFL1 FTL TXNDC17 VPS18 CIDEA SLC16A6 FBP1 KCNIP2 IKZF5 ATP6V1F PLOD1 TPX2 PNKD LGALS3 TRPV4 ZNF471 PRELID1 NANS ABCA6 CDK7 HYAL3 CTSZ PKM PTPRS TIGAR SSNA1 S100A11 HMOX1 CORO1C CCNB1 CTTNBP2 MAP1S KIAA0408 ATP6V0E1 TWIST1 NRAS ARHGEF33 HNRNPAB SLC11A1 LILRB4 COPZ1 DCTPP1 KCP NIP7 BAX ATP6V0C PLIN5 GTF3C6 CTSL CCDC167 ADHFE1 PLK1 CCL11 GPR137B APOBR TK1 GCNT4 CTSB KIAA1958 MIPOL1 TMEM132A SULT1E1 PTTG1 ALDOA KLF16 CEP55 DPP3 LGALS9 TOMM40 LIMK1 CLSPN FEN1 PCDHB4 GLYAT CALCOCO1 RTN4R NIPA2 SEMA6D NANOS1 KIF18B BCL2A1 SHOX2 CKAP2L LOC112694756 CXCL6 SLC28A3 GHR CD5L UHRF1 SLC25A19 STX4 ORC1 PPIA TRARG1 TFPT CXCL1 TPRA1 CDC42 POLR2M ARHGDIB GNAI2 MSANTD3 CSTB GNAI3 CD300LB ZYX REV1 ATP5F1B PSMA5 METRNL CD302 MRPL12 HYKK GPI FADD MATK TRIM74 GALNT6 CD300A EIF4EBP1 SLC2A6 NEDD8 HEXB PDE6G SESN3 PDSS1 POLR1G POMP RAB4B ACE XPNPEP1 ARPC3 ZNF253 STIP1 CYP2U1 POP1 MRM2 SPOCD1 LOC128125816 TENM3 WSB1 LAMTOR1 GAL LGALS12 LAMTOR2 POTEI ACTR3 COQ2 CIDEC PROS1 TRAPPC1 UQCRC1 CDKN1B TSPAN15 MMP8 RAB1A LSP1 IER3IP1 MAP7D1 SGO1 EHD4 KMT2A CYP27B1 MAPRE1 SDSL PSMD7 VDAC1 OSTF1 UBTD1 STARD3NL

Column: 41467_2024_46639_MOESM4_ESM.xlsx-SD17-Unnamed_1
Genes (430): TNRC6B PCMTD1 PDPN WNT5A ZNF471 ASPHD1 KMT2A SLC16A10 PDSS1 KIAA1958 SNRPB GREM1 LAMC2 GHR MRPL15 SH3BGRL3 COX8A EMILIN2 LSP1 TSPAN15 FABP5 ADIPOQ LAMTOR2 DPP3 LGALS9B ATP5F1B THRSP CIDEC CAPZB PSMD14 SSNA1 GLIPR2 PLIN2 NANS H2AZ1 PTPRS UQCRC1 EEF1AKMT4 ANXA5 ZNF44 AP1S1 MMP12 AQP7 PTPRN HES2 P4HB CKAP2L MMP7 PLAU CDK7 IL17RD LITAF CTSL ITGAX CTSA MRPL12 CYP2B6 ACTB IFT56 GALNT6 HEPACAM UBE2R2 KIZ RAB1A EIF2S2 ZNF540 METRNL CDCA8 HK2 GPT ZNF487 IKZF5 STX4 COPZ1 PLIN4 TMEM132C CDCP1 RAB8A SESN3 RBX1 PLK1 THOC6 ACACB TDP2 GGCT SLIT2 GTF3C6 CHEK1 CD300A NR4A1 PFKFB4 RNASEK APOBR HNRNPAB RAB4B ATP6V1F CCL11 CTTNBP2 SKA3 SMAD9 GRIN3B MYDGF ALDOA ATAD3A CDC42 MPC2 PPP1R1A TALDO1 NUDT1 REEP4 YARS1 NCAPH MYBL2 NDUFB2 TMED9 TREML1 THAP5 TRARG1 ACP2 FTL PPP1CA CYP2U1 PLIN3 CCDC86 DOK6 VAMP1 RAD54L UPP1 ST14 SLAMF9 PNKD ACOT13 NIBAN2 DNER CCDC167 TWF2 DLGAP5 UBE2C DCTPP1 RTN4R KPNA2 BAX PPIA CFL1 CDC20 MATK COL6A6 IL1RN MDM4 KIF20A ATP6V0C NRP2 CCDC30 STIP1 STX18 ATP5MF ACVR1C LRRK2 FAM131B S100A11 BIRC5 MRPL13 CXCL1 BCL2A1 PSMA6 OTUB1 ATP6V1D GPR137B FADD PLA2G7 PDE6G CAPG VDAC1 CLIC1 GNAI3 MSANTD3 CALR IER3IP1 KRT79 TWIST1 PSMA4 SRSF5 GNAI2 CXCL6 LGALS12 TPX2 SHOX2 PCNA CYP27B1 TOM1 MRPL44 PLEK2 SPOCD1 LILRB4 NDUFAB1 YWHAQ PPIF KIAA0408 MYL12A SYNE3 TRABD2B DDX17 SEZ6L2 SLC16A3 PLIN5 PCDHB4 BRINP3 SLC28A3 TFPT POMP GPI POLR1G ABCA10 ATXN3 NRAS CD5L PFN1 ORC1 CD302 LGALS3 STARD3NL UBE2D2 CNOT11 NANOS1 TOMM40 MFSD12 ARPC1B EIF2B3 CIDEA ENO1 ABCA5 CENPW PROS1 LIPE UQCRFS1 DNAH17 SULT1E1 ATP5MJ PSMD2 SLC43A3 PITX1 AP2S1 ATP6V0E1 FEN1 PSMA5 MTR WRN MYCBP2 TPI1 GPD1 POU2F1 MAP7D1 OSTF1 SLC2A6 SLC11A1 CDKN3 GLYAT ARHGEF33 USP44 EHD4 POP1 MRM2 FBP1 GCNT4 KIF27 ACTR3 IL10RB FAM162B SEMA6D SLC19A3 HYAL3 CTSD TIGAR CKS2 CDCA4 PPM1G HEXB ARHGDIB LAMTOR1 TM4SF19 CORO1C ZYX COX5A GAPDH RHOG CAP1 CREBZF KIF18B RAN NIP7 VSTM2A SLC16A6 AP2M1 KCNIP2 PACC1 PLAUR KANSL1L TRPV4 TREM2 HMOX1 IFI30 PTPN13 WSB1 FCER2 BICRAL PSMD7 LIMK1 MAD2L1 HTRA4 TMEM132A TRAPPC1 PTTG1 NIPA2 ARPC2 FAAP24 SRSF9 ZNF680 NAA20 PHC3 PRELID1 BLTP1 GAL PSMA7 GAR1 CTSB CD300LB ADHFE1 PMM2 MAL2 ACTG1 REV1 RPL26L1 CCL7 SBK3 AASS CYC1 MAP1S TRPV1 LVRN MGLL COMMD7 MTCH2 POLR2M EFTUD2 NDUFB3 XPNPEP1 MRPL37 MAPRE1 LYPLA2 ELOC PKM GOLGB1 EIF4EBP1 PLEKHH2 TMEM102 PLOD1 CTSZ COQ2 AMZ1 TXNDC17 LILRB3 KLB RIPK2 TK1 LGALS9 MRPS10 CLSPN SLC25A19 USB1 TRIM74 TREM1 SLBP CD63 SDSL PCK1 ZNF141 TRPV2 VMO1 ANK2 PLD3 CDKN1B TENM3 VAC14 MRNIP NRBF2 CSTB CXCL8 ZNF10 KLF16 FHAD1 RAB5IF VPS18 TPRA1 HYKK UBTD1 ARPC3 GSTO1 BCKDK POTEI ZSWIM5 CCNB1 TUBA1C COXFA4L3 HPS6 DIABLO ABCA6 PLIN1 ACE ISOC2 NEDD8 PGAM1 BID MMP8 PLGRKT CEP55 UHRF1 MIPOL1 CALCOCO1 NOP10 SGO1 C20orf204 HIGD2A KCP TBC1D2 PSMA3 THY1 GPAM CCNE1 B2M ZNF253

Column: 41467_2024_46639_MOESM4_ESM.xlsx-SD20-Supplementary_Data_20_Drugs_interacting_with_the_proteins_coded_by_prioritized_genes
Genes (5): ALDH1A2 FES NPC1 PDGFRA LPL
